Paper: PMC10021976
Gene lists read by software from the paper's tables and supplementary files (Rummagene). Names were converted to human gene symbols, whatever the organism studied; row order is not kept.

Column: 12920_2023_Article_1483.nxml--Gene
Caption: were homozygous pathogenic variants, consistent with the genetic characteristics of autosomal recessive disorders (Table **3**)  Variation information of 8 children with gene-positive IEMCPT2MUTSLC25A13FAHPAHSLC22A5GCDH
Genes (7): SLC22A5, SLC25A13, GCDH, CPT2, PAH, MMUT, FAH
